Source: Rummagene, which extracts columns of genes from supplementary tables. Genes are given as human symbols even where the study used another organism, and not in the table's order.

Genes (5): LRRC8A LRRC8D LRRC8E LRRC8B LRRC8C
Column: 41598_2025_Article_97078.nxml-Table_3-Gene; 41598_2025_97078_MOESM1_ESM.pdf-88-LRRC8C; 41598_2025_97078_MOESM1_ESM.pdf-89-LRRC8A; 41598_2025_97078_MOESM1_ESM.pdf-90-LRRC8D; 41598_2025_97078_MOESM1_ESM.pdf-91-LRRC8D

Paper: PMC11992229
